Paper: PMC6194152 (part 3 of 3)
Gene lists read by software from the paper's tables and supplementary files (Rummagene). Names were converted to human gene symbols, whatever the organism studied; row order is not kept.

Column: Data_Sheet_5.xlsx--Unnamed_57
Caption: Supplementary File **S5**  List of specific hub genes of NEM, MMES, and MSES, and common hub genes between them in each non-preserved module  Click here for additional data file
Genes (316): ZNF165, ZNF143, ALPK1, ACYP1, NQO1, SPATA18, P4HA1, ZNF284, CAPSL, TMBIM4, MTAP, HADHA, CNTN3, BAG5, MYL6, SNAPC1, RAB29, RAMAC, KLHL15, MEIS2, DNAL1, GALNT10, NAP1L5, SYNRG, REPS2, HERC6, MOXD1, RCN1, GUCY1A1, INTS10, SLC25A43, CDC26, SPATS2L, C10orf88, SLC16A1, DNTTIP2, ARL4C, SRR, MBOAT2, LPAR3, B3GLCT, RBM43, HACE1, PPID, AASS, ANKS1A, GALNT1, SRI, FAM32A, ARL10, MTSS1, CCNG1, CWC25, METTL6, SEMA6D, CAT, ENOX2, JADE1, CDC42, TMCC3, SFMBT1, OSBPL2, ENAH, ACER3, PABPC1, ATP6V1D, DNAJC15, MRE11, RBPJ, TBC1D4, ACSS3, NIFK, SETD3, HMGN3, ERICH1, FARP2, MAPK14, XPC, PRKAR2A, LPIN2, URI1, CREBL2, AHCYL2, OGFRL1, PAM, ITGAE, TUB, RPL6, UQCC6, BBIP1, FRMD4A, ATP6V1G1, TATDN3, CDKL1, PNO1, WASHC3, GSTA4, DDX20, FAM228B, PPIL3, AMMECR1, SMIM8, USP37, ZFX, CNOT11, ZNF589, WDR20, CLIP4, SRFBP1, PDE12, ACTR2, CACYBP, CCNDBP1, MR1, NDRG3, ARHGAP19, N4BP2L1, GRHL2, MYL12A, WDR41, STX7, RHOBTB3, FAM120C, JAG1, ZDHHC20, TIPARP, SERTAD2, ALDH6A1, SHROOM3, LARP7, FAM221A, MCC, CDC42EP3, LMO4, AGK, GGCT, CCDC146, DDX50, ANKH, LRP11, IFNAR1, PTPN3, NADK2, NR5A2, SNX25, RMC1, TANC2, GMFB, CNBP, ADAT1, RAD54B, ALDH3A2, GBP3, MPHOSPH10, GMPR2, ZHX1, PPP3R1, RRAGC, SLC44A3, BIRC2, SERAC1, ZNF436, MDM2, NIPSNAP3A, SENP5, WASHC5, GIT2, IK, EXOC8, ANKRD13A, ZNF562, ZNF652, PTPMT1, PHF20L1, FREM2, KIAA1210, UGP2, PHYH, ARNT, ADGRF5, TRMO, JCAD, RALBP1, NCOA2, GLO1, KLF12, EMC3, EPB41L4B, C1GALT1, KIF16B, COG5, FBXO8, ECI2, DARS1, TDRP, AHSA1, WARS2, RLF, FAM120AOS, MID2, SH3D19, NCALD, TADA2B, AP1S2, SPATS2, DNAI7, ZNF232, STAT1, ZCRB1, ZNF329, TCEAL1, RSL1D1, PPP2R1B, SQLE, TGS1, GPM6B, NRP1, AKAP19, FANK1, ANAPC13, ZNF274, NHSL1, EPB41L4A, PREP, LHFPL2, EIF1AX, LMBRD1, SLC35A3, CWC27, TRAF6, SOCS2, PIGN, PTP4A1, EIF4EBP2, AGFG1, ATXN7, PAK1IP1, PLA2G7, ZNF419, ZNF502, GEMIN8, LIN7A, EPRS1, PIGC, CWC15, LYRM2, AMOTL1, PHKA2, RSPRY1, ZNF398, SNTB1, MRPL35, TMTC3, RUNDC1, SNX30, RABGAP1L, NAA35, ERLIN1, PPARA, CYLD, ZNF317, SRPK2, MCOLN2, SH3YL1, CLGN, SYAP1, TMEM144, POC1B, APOO, PABPC3, SIAE, ABCE1, SLC35F2, LARP1B, NDP, TM7SF3, RAB3IP, LIMCH1, ZNF383, NCOA6, AUH, PELI2, RIC8B, POLG2, FRS2, GLIS3, TMEM117, EIF2S1, ARHGAP20, ZNF250, DDX27, ANK3, ENPP4, GBE1, ASH2L, TACC1, ARL4A, DDAH1, DENND5A, SEC11A, ACBD5, SOWAHC, PDPK1, ZBTB18, GALK2, RNF144A, PIP5K1B, TSC22D2, PLEKHA8, MOCS2, SLC35A5, ZNF175, CEP112, LRRC8D, CRACR2A, PRKAG2

Column: Data_Sheet_5.xlsx--Unnamed_58
Caption: Supplementary File **S5**  List of specific hub genes of NEM, MMES, and MSES, and common hub genes between them in each non-preserved module  Click here for additional data file
Genes (72): PIGX, EPB41L3, UTP20, XRN1, ZNF426, PDP1, JRKL, ADPGK, TARS3, DPY19L4, USP12, CYFIP1, SETD2, SLC16A4, NBN, SIRT1, ZNF736, APAF1, PRRX1, ZNF202, STXBP5, FOXN3, SP3, JMJD1C, PM20D2, ZNF281, PEX13, EVI5, INO80, PDE7A, NCEH1, PSD3, CDC73, SETBP1, NR1D2, SET, SMARCC1, CTTNBP2, ZNF267, ASPH, ZBTB5, SNCAIP, PBX1, SELENOT, AEBP2, URB2, RSPH3, SSBP2, GALNT3, UBTD2, MORC3, WDR48, ZNF439, HDIP1, DUSP16, MGA, CLDN12, SGMS1, CTNNB1, EIF4E, MBNL2, AGPS, SEL1L3, MYO6, ERMARD, PRKAR1A, MICU3, EML1, DYNLT2, INTU, CMPK1, SOCS5

Column: Data_Sheet_5.xlsx--Unnamed_59
Caption: Supplementary File **S5**  List of specific hub genes of NEM, MMES, and MSES, and common hub genes between them in each non-preserved module  Click here for additional data file
Genes (338): RBMX2, GET1, PAAF1, COX18, ST13, PRPS2, ZNF226, ERG, SRBD1, ZBTB14, RPAIN, YPEL5, MRPS28, TAX1BP1, NDUFAF1, LYAR, SAR1B, CCDC126, SMAD2, CLN5, ATP8B1, PEX7, NRDE2, TBC1D19, NDUFS4, ATG7, CLP1, HSBP1, NSMCE2, TBCA, BRWD1, COQ2, MFSD11, KBTBD7, NTN4, TTC33, NFU1, TBC1D5, TEX30, PRCP, UBE2E3, AGA, CNST, FUNDC2, VIPAS39, C2orf42, RNASEH2B, TAF12, NMNAT1, MTX2, PSMG1, ZNF16, COQ5, TTC12, LDLRAD4, SLC66A3, MBD5, ODAD4, LZIC, ZNF599, LAMTOR5, SPTY2D1, EMG1, MRPS23, IGIP, TBC1D30, RBM15, USP30, SCAPER, YEATS4, OTULIN, JAK2, GON7, MAGI2, GPR180, UBE2N, TIGD2, COMMD3, RUNDC3B, TRIO, LRCH1, MPHOSPH6, NACA, LNX1, PBLD, PET117, MTPN, XPO4, IQCK, TMX4, BUD13, SAAL1, PLA2G4A, SENP2, GORASP2, ZNF585A, TM4SF18, GPATCH4, SPA17, EIF2B3, DBI, MED28, TMEM116, NUDT13, DNAAF11, LMBRD2, MRPL22, ZKSCAN4, FBXO21, GMPS, MOB4, ASTE1, CENPQ, UXS1, PPP3CB, CAMK2D, DPY30, TIMM8B, SLC12A2, PLEKHA3, METTL13, AZI2, TMLHE, ST7L, LYSET, MACROD2, RBM12B, PABIR1, POLR3B, DMD, ALG14, TK2, STT3A, TMEM33, PFKFB2, SUGT1, MSMO1, SF3B6, MRM2, COX16, PSMG2, METTL25, SMIM14, XPO5, EEIG2, ATG10, ZNF829, MRPS21, C1GALT1C1, TFB1M, PPA1, ZNF449, ZBTB24, BARD1, CDADC1, METTL23, MIPEP, HSD17B12, IAH1, PRDX6, TXNL1, USP16, PPCS, NEDD1, TM2D2, ZCCHC10, DNAJB4, NUDT5, TSFM, YARS2, RNF150, ZNF256, ACSL3, FSD1L, DISP1, RPF2, ZBTB41, FRMD6, NARS1, EARS2, MDH1, ZBTB33, CDS2, SNX2, TMEM128, C7orf57, SPIN3, ZMAT3, SNX7, AGPAT4, RBM22, PPM1D, INTS6, NXT2, THNSL1, C14orf119, FDFT1, C2orf76, TXNDC16, NUP35, PSME3IP1, LCMT2, UCHL3, PSMB1, ANXA3, CTBS, UBQLN2, FUCA1, MRPL42, PLCE1, C18orf21, DNAJC19, ALDH1L2, POP4, RPIA, LYRM1, RBBP9, FAM120B, PSMF1, ELP4, MRPL30, TMEM254, AFAP1L1, EXOSC3, CDC123, ERCC8, ACAT2, TRIAP1, MIPOL1, JADE3, NRAS, ACAT1, SLC10A7, GSKIP, DIMT1, TM2D1, FAM216A, FBXO4, DNAJC24, ELAC1, MANBA, CCSAP, CFAP298, TMEM126A, RTN4IP1, GPN3, RBX1, TRMT10A, MRPS35, HIBCH, TBC1D24, RARS1, DYNLT1, NFIA, TRMT1L, AGO1, F8, DCUN1D5, RRP15, GFM1, BRIX1, METTL8, LRRC8B, CYP39A1, PSMA5, UST, TMCO1, WASF3, POLR2K, DYM, MRRF, ZDHHC23, CFAP263, PIERCE2, USP14, FASTKD5, MAP3K13, ATP7A, SDHAF3, NDUFB5, COMMD8, RPL24, SCPEP1, UMAD1, NAT1, CEPT1, CHPT1, FAF2, FBXL17, ZNF667, SOD1, ALG8, NFIB, ALKBH3, GYG1, LRRC57, MCEE, KICS2, ING2, WBP4, C9orf40, BTC, POP5, EMC7, PRDM4, MLF1, EIF3H, NUP37, GPALPP1, EXT2, ALG9, MRPL15, HEMK2, TBPL1, ZXDA, KDM4C, PIGF, DET1, ACP1, SLFN12, UNC119B, LSM11, PCBD2, SCYL3, SLC39A8, ETFRF1, UQCC1, ZNF565, DTD2, RMND1, PLEKHG1, AFG2B, MBP, ENY2, BET1, EID1, CHCHD7, PARK7

Column: Data_Sheet_5.xlsx--Unnamed_60
Caption: Supplementary File **S5**  List of specific hub genes of NEM, MMES, and MSES, and common hub genes between them in each non-preserved module  Click here for additional data file
Genes (70): BAG2, KRAS, AFG2A, ABRAXAS1, CWF19L2, ARL13B, ZFP69, WDR3, SENP1, ACAD8, GLMN, CTNNBL1, UTP25, BBS10, GSTCD, DHFR2, WTAP, SLC25A24, ZBED4, MTFR1, STYX, TMX1, CTDSPL2, MRPS27, KRR1, KIAA1586, SYF2, CMTR2, WRN, CASP3, ZNF548, THAP5, RBM7, METTL9, CSNK1G3, NAB1, ELF2, ZFP82, ZNF879, ACVR1, LTA4H, ZNF347, ZSCAN32, RIDA, NSA2, PHF3, WDR43, RBM48, ASF1A, PTGFRN, NCK1, BCOR, KBTBD6, QRICH1, PARG, CRLS1, CNIH1, RUFY2, ZBTB21, APH1B, NUP42, COG3, SCO1, ZNF614, ARL6, ZNF624, PUS10, HDGFL3, ZNF615, SEC23A

Column: Data_Sheet_5.xlsx--Unnamed_61
Caption: Supplementary File **S5**  List of specific hub genes of NEM, MMES, and MSES, and common hub genes between them in each non-preserved module  Click here for additional data file
Genes (636): FAM76A, MOB3B, GAPVD1, CYP2R1, PDZRN3, PEX3, PARN, ZNF654, BICD2, PTPN4, C6orf62, ATG12, TMEM161B, USF3, GOSR1, RMND5A, PYROXD1, RALA, MTURN, UBL3, HIP1, SP100, CERT1, BROX, UIMC1, PDK3, OTUD4, NCOA1, MRPS10, UFM1, PRKAA1, NKIRAS1, NSRP1, GTF3C3, CEP83, EAF1, HMGCS1, BRAF, MBIP, NALF1, GNL2, GPATCH1, FASTKD1, LPGAT1, MAP4K4, TUBD1, IST1, FBXO30, CCDC47, SLC38A9, FIG4, KDM3A, PTK2, ATXN1, ERBIN, LMTK2, CARNMT1, KCTD3, CCDC66, UBE4B, PCMTD2, PKNOX1, DSTYK, PDK1, AKAP7, ZBTB34, C9orf72, ATP6V0A2, EFCAB14, LYSMD3, ZNF133, RDH11, ZFR, LMLN, RAB11FIP2, ZNF318, GK5, SYNJ2, KLHL42, DECR1, ARL1, FMR1, GPATCH2L, CCNT1, RLIM, DIS3, ANKFY1, TMX3, SLC37A3, PTPRG, SOCS6, TMEM260, ARHGAP18, ZNF431, LYPLA1, CGGBP1, DYNC2LI1, CUL1, TRIQK, ATP5PF, FOXO3, BBS7, ANGEL2, TMEM248, THUMPD1, KLHL20, SLC19A2, HPS5, ULK2, PTGR3, AGTPBP1, RPL7L1, PKN2, PRNP, PTPRB, DUSP12, SPIRE1, CWC22, MTMR4, DDX21, ZNF24, ZNF211, NLK, TM9SF3, RBSN, GOLPH3L, SNX14, EPC2, ARL8B, RABEP1, CDC40, SUPT7L, TAF9B, EHBP1, ZFP1, RAF1, CALU, VAMP4, ASXL2, ZRANB1, SERINC3, CD46, ERCC3, ANO6, BRAP, POLR3F, GOPC, CREG1, TMEM131, LIG4, RWDD1, SNX24, MTDH, CRYBG3, STS, DDX60L, SLC71A2, TTC8, SGCB, YME1L1, PPP4R3A, ZDHHC6, TERF2IP, ANKRD44, RINT1, UBP1, GNAQ, DNAJC27, TCHP, C6orf120, METAP1, STX12, RAD17, NUP58, FAR1, STAU1, YIPF6, PDSS2, OTUD6B, HELQ, UBR2, DDX24, PPP1R21, IKZF5, LACC1, PALS1, MSL3, PPIG, ZMAT2, OXSR1, RNF6, CASK, YWHAQ, ZNF471, NMI, YTHDF2, ARFGEF1, MTMR2, EIF3D, IREB2, ARIH1, TMOD3, SETX, IQCB1, UGT8, LRBA, MAGI3, PCYOX1, EPS15, AIDA, GPX8, CLCN3, SYPL1, LARP4B, TRIT1, CDK7, HSPA5, TRMT13, GTF2H5, PIK3C2A, FEM1C, MCM9, PDLIM5, POLI, MYL12B, PPM1L, BLTP3B, BZW2, PHF20, GCFC2, ANKRA2, THAP6, CEBPZ, CXorf38, RPS27A, ESRP1, AKT3, FHIP2A, PDS5A, PPP1R9A, STK39, CHORDC1, FBXW7, RBM3, TANK, RHOT1, FAP, CPNE3, CC2D2A, METTL15, ADAM9, UHMK1, EFL1, SLC7A6, CSNK2A2, TVP23B, BECN1, TDRD7, ARL6IP5, GUF1, PPTC7, ZNF135, PPT1, RPS6KC1, ANKRD6, CD164, CNOT4, DOP1A, MORC4, CLASP2, KAT2B, GOLGA4, TBC1D23, RPS6KB1, ITGAV, RALGPS1, STAG2, TEX10, BLTP3A, MTIF2, WDR35, TXNDC12, PLS3, ZNF766, CEP120, DNAJC16, PDE8A, STK3, LRRFIP2, KYAT3, MTMR12, SLC25A30, GTF2A1, PDHB, SH3BGRL, KTN1, TMED8, REL, HECA, MTMR6, RTCA, PAPOLG, GULP1, CUL3, GINM1, FAM149B1, UTP3, SASH1, TMED10, TASP1, UEVLD, IARS2, REST, SCD, RAB27A, ESF1, FBXO28, STK4, LATS1, RAD21, ADIPOR2, CCDC117, GPBP1, OMA1, FIP1L1, ARHGAP5, LDB2, TASOR, MLH3, VIRMA, HSPA4, TMEM41B, GLE1, SLC71A1, PCNX1, FBXO38, HERPUD2, ABHD18, EXD2, AAGAB, ECPAS, SETDB2, CEP63, ARFGEF2, EIF2AK3, RNF11, UBE3C, WDR44, SUDS3, RNF170, PPP4R2, NFX1, PNRC2, TMEM106B, STAG1, FZD6, ARID4A, IFT74, CLMN, SPIDR, METAP2, ITGB1, ATAD2B, CIRSR, BAG4, BLZF1, SBF2, CACUL1, CAV2, KDM3B, DOCK9, SAXO6, NDUFS1, SLC35A1, ZNF507, DNM1L, RNGTT, MERTK, MTERF2, SEC63, ZNF23, RCBTB1, KBTBD2, RYBP, SART3, ZNF75D, DCTN6, FEZ2, FBXL3, PTPN12, DENR, EIF4E2, STRAP, SS18, PPP1R12A, SNX5, TNRC6C, HIBADH, NDUFAF7, DIDO1, SMAD1, MAN1A2, SLC33A1, ANKRD28, SKIC3, RFC1, TM9SF2, INVS, MCMBP, SH3RF1, CD2AP, BTN3A3, SYNJ1, ZNF45, PIK3R4, PIK3C3, LARP4, CIAO1, KIAA0232, VPS36, MALT1, ZBTB11, COPB1, MRPS30, ZRSR2, SPART, HSPA9, NOAZFP, SEL1L, ALS2, RAB1A, FAM114A1, PLEKHF2, FRYL, C5orf24, TMTC4, MED17, SHTN1, RB1CC1, PPP1R15B, ZNF770, TRPM7, TPP2, RNF14, SEC24D, USO1, ZNF44, ERLEC1, POLR2B, IER3IP1, SOS2, CDC14B, SACM1L, FAM199X, PPIP5K2, LNPK, ZNF680, RNF13, TERF1, SAMD8, ARMC8, TSHZ1, IFT20, CUL4A, TBC1D9, LPIN1, CHIC1, TWF1, SUCO, XPNPEP1, AKAP11, CCSER2, ATP6AP2, BICRAL, TGOLN2, GLOD4, IFT88, BCAP29, PRKCI, CCDC93, RASA1, UBE2J1, CHD7, TSR1, RPS25, LPAR6, TRAPPC11, ERLIN2, ARHGAP42, ANKRD49, PON2, UBR3, INTS4, TTF2, GORAB, PSMD5, CLINT1, ZNF354C, TIAM2, RNF8, ARIH2, KIFBP, ADCY7, DZIP1, CASP7, NCBP1, LTV1, CCDC186, MAP9, EHF, NOP58, ODF2L, HYCC2, UBQLN1, FAM76B, ATG4A, GPR107, BZW1, DNAJB11, TRIM2, CACNA2D1, RAB22A, NOM1, EIF2AK4, SLF2, VPS4B, PLEKHB2, MBNL1, WWP1, SUCLG1, MAP2K4, ATP2B1, ENTPD4, TRA2A, ZNF7, ETF1, MACO1, COP1, UTP6, RAPGEF6, MIOS, ZNF18, ATF6, WAPL, EIF3M, CYYR1, AKTIP, PRKAB2, TYW1, DLAT, OSBPL9, TOMM70, DDX60, ARHGAP12, SHPRH, STX3, ZZZ3, ZC3H7A, FAM217B, ADGRA3, LEO1, APPBP2, FAM120A, UBE4A, RICTOR, FTSJ3, MORF4L1, STX2, DDHD2, RPN2, ROCK2, RNASEH1, RNPC3, SNX4, TBCEL, LONRF1, DCBLD2, DNAJB14, RBBP8, CHM, REXO2, ACBD3, TEX2, ANKRD27, GSAP, KPNA4, PTPN11, ZNF217, C15orf40, JHY, TENT2, PPP2R5C, GABPB1, ATP10D, GLUD1, MGME1, RASAL2, ADD3, PHKB, MAN2A1, TOR1AIP1, CRK, GID4, NAPG, XPNPEP3, GCC2, CDKN1B, ATG2B, C11orf58, BTBD10, CCDC82, ELP2, NGRN, LYST, VLDLR, DCAF6, RBM27, DAAM1, PIK3CB, ZNF805, ZNF320, CRYZ, COX11, ARMCX2, VPS8, SMARCAD1, WDR47, TCF12, PSMA3, RPS7, ZNF224, TRPS1, POT1, CEP70, MTUS1, PAIP2

Column: Data_Sheet_5.xlsx--Unnamed_62
Caption: Supplementary File **S5**  List of specific hub genes of NEM, MMES, and MSES, and common hub genes between them in each non-preserved module  Click here for additional data file
Genes (857): CFDP1, SPATA6, TATDN1, PSMD12, BTF3L4, NME7, VPS29, PDSS1, ZNF227, DLD, SLC24A1, DCTN4, ZNHIT6, EIF2A, APPL1, NT5C3A, MMADHC, ZNF830, KIFAP3, PLAA, CNOT10, TXN, GATC, RPRD1B, ZNF14, GTF2E2, TXNDC9, UFSP2, GRPEL2, RCHY1, ZSCAN26, ERO1B, EGLN1, RAB18, C5orf15, NUP133, NIT2, FAN1, TAF2, ATPAF1, HEATR1, ZNF564, ZNF57, EXOC2, ZNF354A, USP33, RAB5A, MTCH2, TRMT61B, VPS37A, C8orf76, KATNA1, GEMIN2, ZFP90, RWDD3, GAN, SLAIN2, RAB2A, OSBPL11, GPAM, APC, PWWP2A, TDG, MTRES1, ZNF322, CCDC43, DRC8, TSNAX, COG6, HSDL2, TAPT1, TFB2M, OXSM, VAMP7, SNRPB2, SLC30A5, AASDHPPT, NECAP1, LYRM7, YOD1, CRKL, IFIH1, INTS12, TLK1, GDAP1, ARB2A, HMGN4, ETFDH, POGLUT1, TMEM209, PRKRA, SERBP1, MED4, ZNF32, WDR75, DUS4L, ESD, ABCD3, METTL5, CIBAR1, PRMT9, EBAG9, ZDHHC2, TSLIG2, TAF7, TSN, C9orf78, CSDE1, MAPKAPK5, RUFY1, PIGK, CBLL1, EAPP, SLC30A6, SLC30A9, LRPPRC, TRMT10C, FAM8A1, TMEM135, CCDC59, CSTF1, ELF1, APOOL, GTPBP4, CCDC28A, PDZD8, SSR1, NOL11, RB1, MSANTD4, QTRT2, GLT8D1, UNC50, ARV1, LEMD3, BCL2L2, EXOC6, GCC1, TAB2, TMEM167B, PRELID3B, DSG2, EIF3J, SMG8, PTCD2, THAP9, CETN3, SARNP, RPA1, ALG5, KARS1, POC5, ASNSD1, C4orf33, BLOC1S2, MTERF3, WAC, CAAP1, NOL8, LIN52, TMEM230, ZNF558, PRDM10, CIPC, MRPL39, ZKSCAN5, MTIF3, HAPSTR1, SCAMP1, SLC25A40, CCDC25, ZBED11, ZDHHC21, TMEM126B, SETMAR, DNAJA4, TAOK3, APIP, ATP6V1E1, PEX2, TRAPPC2, RPL14, MSL2, MRPL48, SNX13, FBXW11, RWDD2A, CCT8, MRPS9, PPIL4, JKAMP, FXR1, USP46, SELENOI, COMMD10, SCP2, SGTB, FBXL4, RAD50, SLU7, CDC23, SRP14, PIGB, IPO8, TMEM267, CLCC1, TCEAL9, RSL24D1, GTF2B, MRPL50, DHX35, CRBN, RMDN2, MEAF6, SLC39A9, DCPH1, KANSL2, VKORC1L1, WDPCP, EIF2B1, ATG4C, TOPORS, DIPK2A, AVL9, AKIRIN1, RBM12, RIMOC1, MRFAP1L1, COA5, LIPT1, ZNF639, CASD1, NIPBL, USPL1, OCRL, NKAPD1, NSF, SLBP, DPY19L3, BBS9, GZF1, LIAS, CILK1, ECHDC1, TRIM5, SAV1, PEX1, USP7, EFR3A, MRPL1, KCMF1, ACADM, DENND1B, KIF2A, SEC23IP, TADA1, NGDN, QRSL1, LRIF1, SNX19, ADO, PPM1A, G3BP2, TRAPPC13, ZBTB6, MTERF1, PIBF1, FPGT, SRP19, SLC25A46, FAM91A1, ATAD1, PBDC1, TSEN15, WDSUB1, TIMM17A, GFM2, GOLGA7, AP3M1, SEC24B, PCNP, PSMC6, RIC1, RLIG1, PPP2R5E, SPAG16, KCTD9, TSPAN3, MRPL3, VPS50, DCUN1D1, EIF3L, MRPL47, ABHD10, EIF3F, NR2C1, CCNYL1, TGDS, DYNC2H1, DERL1, GPATCH11, CUL5, ZBED8, NT5DC1, SSBP1, NEK4, E2F5, EI24, CEP20, MEX3C, ZSCAN21, SCRN3, WDR70, RRN3, PTPN21, RRM2B, PDIK1L, WDFY1, MRPS22, EXOC6B, MTO1, WDR7, TAF11, TRUB1, MANEA, OBI1, RSBN1, COPS5, PACRGL, CDC27, SIN3A, ANXA5, ESCO1, RTRAF, USP8, OAT, MRPL19, NEK7, MTPAP, SPPL2A, KLHDC2, SLMAP, PTRH2, YY1, OXR1, GGPS1, ARPP19, SCOC, NAPEPLD, ZCCHC7, MRPL13, KDSR, TRMT11, PUM1, MON1B, STX17, TTC1, RNF138, GASK1B, RABGGTB, SCAF8, ATL2, TMCC1, PELI1, DIP2B, IFT81, CERS6, RPRD1A, TYW2, RHBDD1, MRFAP1, RNFT1, NUDT9, PSMD6, EIF3E, SHLD2, STAMBP, COA7, INSIG1, NEK1, ME2, UBA5, ZFP3, GNPDA2, DDX31, KCTD18, PPP4R3B, ATP5PB, THAP1, RMDN1, UCHL5, MOSPD1, ABCC4, PPHLN1, PRPF18, E2F6, ITFG1, COPS3, HSPA13, FOXJ3, SMIM13, TP53BP2, HACD2, SLC25A17, UBE2V2, RSRC1, BRMS1L, AMZ2, TTC27, ZNF596, ERCC4, SMC6, ANAPC16, ATE1, CDK8, RWDD2B, CGRRF1, ZBTB1, UTP15, RANBP9, C6orf89, DCUN1D4, APTX, GPN1, MAK16, TOX4, CENPC, OARD1, YWHAG, CCDC90B, NKAP, SLC25A32, BBS2, NAA30, MFAP1, CAMSAP1, MFAP3, ADH5, ARMC10, C1D, BBS12, COQ10B, MIS12, DDX10, SMU1, ORC4, CDK12, NANP, UVRAG, FAM220A, MAGT1, COIL, KIN, SUCLA2, PRPSAP2, PRMT3, TRIM13, CNEP1R1, CHMP2B, ZNF12, FASTKD2, POLR3C, CCNH, MKRN2, MMUT, CRY1, PDHA1, PPP2R2A, PSMA4, BCAS2, PSMD7, RNF141, IFT54, PSMD14, SLC35B3, DNAJA1, SDHD, UTP23, VTA1, ARL14EP, CRYZL1, TLK2, ZCCHC9, WDR5B, IDH3A, ARHGEF3, C2orf69, OCIAD1, ANXA7, EXOSC9, UFC1, CUTC, NUP88, FAIM, FERRY3, TCEA1, ZNF627, PKP2, NKRF, RIOK1, ATPSCKMT, ORC5, HAUS3, VPS26A, ZNF180, ELOVL6, SLC9A6, USP6NL, IDI1, FUNDC1, INIP, METTL18, ARF6, TMEM123, SLC25A13, MAPK1, MRS2, RCOR1, KLHL12, PCID2, BTBD7, GIN1, TTC13, DNAAF2, UPF2, CCNC, NPTN, ETV3, MTNAP1, RIOK2, ENSA, SNW1, NIP7, MINPP1, THUMPD2, CHCHD3, TOM1L1, FNBP1L, C5orf22, NDUFAF5, ERI1, ERMAP, SCYL2, NEDD4, CAPZA1, SC5D, ASB7, POLR1B, LSM1, HSPA14, FBXO45, NOC3L, GNPAT, IFT56, MRPS14, PLRG1, SHQ1, UFL1, NIF3L1, TMA16, FSAF1, NSMCE4A, CUL2, IDE, ATMIN, MRPL32, ZUP1, CEP76, TBCE, EFHC1, DTWD1, COPS2, TAF5, TARS1, TRNT1, RANBP6, PREPL, COPG2, AMD1, ZNF25, EFCAB7, YTHDF3, ARK2N, BNIP3L, ACO1, CHUK, NIPA2, DDX46, HSD17B4, ZW10, OPA1, GOLGA5, SNAP23, ZNF302, PPP6R3, C3orf38, SEPSECS, MESD, SMCHD1, NNT, COPB2, C2CD2, MIER3, SGCE, QNG1, INTS13, BCLAF3, ZC3H15, ATG5, PDHX, NFXL1, SRP54, ETAA1, RPF1, MYNN, ORMDL1, COPS4, MTERF4, CCDC91, RIOX2, TMEM237, FECH, PUM3, PCNX4, ICE2, DHX29, PGM2, UBA2, NUP155, UBE2Q2, PSMC2, ANKRD13C, ORC3, HAUS6, HBS1L, RBM45, EEF1AKMT2, ZFP62, DUSP11, USP38, SELENOF, SEC22A, ACTR6, PEX12, SAP30L, DRC9, SAP18, CHMP5, NOL10, DYNC2I1, UPRT, LAP3, FBXO3, SOCS4, ZNF644, YWHAB, KLHL8, YIPF5, WASL, RPAP3, PLEKHM3, TTL, ANAPC10, PUS3, SEH1L, DBR1, LDAH, ZFAND1, RAP1GDS1, NMD3, DNAJA2, TIMMDC1, ARID1B, IWS1, ELOVL5, SLC4A1AP, SLC25A12, AIRIM, IKBIP, IMPA1, GLCE, ZNF415, ATG3, UBR7, EMC2, SUMO1, NUDCD1, PSPC1, TMEM59, CSNK1A1, TM2D3, UQCRB, MED7, TMEM87B, RWDD4, PRDX3, EIF2S2, PIAS2, MOSPD2, SPATA7, TRMT5, GSK3B, SPTLC1, CAPN7, ZNF823, ABRAXAS2, PSMD10, FYTTD1, NCBP2, RNMT, PPP2CA, GEMIN5, TUBGCP3, PLPP6, PCMT1, BCCIP, PDCD10, DPM1, MNAT1, ZNF277, MRPS31, AGL, CNOT8, PTCD3, VTI1B, NSUN2, SIRAL1, SRP72, METTL4, ALG6, RABL3, POGLUT2, NIPSNAP2, AK6, PANK2, LRRC40, PRRC1, NDUFA5, RAB28, TXNL4A, LIN7C, PSMA1, GMCL1, ZMPSTE24, GTF2E1, VPS26C, HARS2, TEFM, EHHADH, ATRN, IPO7, SUCLG2, REPS1, MED23, TBC1D12, SKP1, TET2, ANKLE2, PRPF4, UTP14A, ENOPH1, XPOT, GABPA, PGGT1B, SMIM15, COG2, DDX1, FBXO34, TBC1D8B, PPP2R3C, IFT52, TIGD7, UBXN8, FAM114A2, PEX19, PHTF1, ANKMY2, RBM18, SGPP1, VMA21, SNX6, AP1AR, ABITRAM, CRNKL1, HIPK1, ARFIP1, TRAPPC6B, CMAS, FUBP3, ERGIC2, FAM204A, CEP350, ISCA1, CCNY, ZNF518B, MICU2, PAIP1, GPHN, TMEM68, BNIP2, LANCL1, PPA2, RPE, NUDT12, MED20, CEP192, C17orf75, CFAP36, ERI2, HACL1, DYRK2, UTP18, THOC7, SCFD1, ZNF304, SMNDC1, TAF1A, ABCB10, UBXN4, HSDL1, ZNF506, RNF139, ETFA, ARLN, FEM1B, CPSF3, CEP68, DAP3, UTP11, TRIP4, STRBP, SNAPC5, YAE1, HNRNPLL, FKTN, ANKRD46, GNAI3, AP4E1, RPAP2, PPP3CA, LSM14A, MBLAC2, HADHB, BORCS7, DRAM2, MED6, LAMTOR3, CPOX, FAF1, MFN1, SPICE1, PPP1R2, DCAF13, HSF2, MBTPS2, USP28, THAP12

Column: Data_Sheet_5.xlsx--Unnamed_64
Caption: Supplementary File **S5**  List of specific hub genes of NEM, MMES, and MSES, and common hub genes between them in each non-preserved module  Click here for additional data file
Genes (100): GALNT11, B4GALT4, APLP2, MTMR10, MASP1, ATL3, NT5C2, IRX3, RALGAPA2, JAK1, IFNGR1, STK40, CHRD, APOD, STAT3, AFTPH, SLC44A4, SLC38A2, IQGAP1, TUT7, CITED2, HPS3, ABAT, FBLN2, GDF15, PNPLA8, LMCD1, CAP1, ZFP36, ATP11A, EIF1, TSPAN12, CFD, TGM2, ITPRID2, BTBD3, LLGL2, IFRD1, ENDOD1, PSEN1, MED13L, RAB11FIP1, S100A10, PTN, CTSW, IRS2, FBXL16, MVP, SLIT3, SNX9, PPP1R15A, ANG, TP53INP2, MT1F, PLAAT4, C2, S100A1, NUP98, BTG2, CBLB, TMEM245, SERPING1, CAPN2, S100A6, YWHAZ, MT1E, CEBPD, UBE2H, IGFBP2, NAALAD2, MAL2, NPR1, RORC, G0S2, S100A3, CORO2A, SLC7A8, IER3, MAP7, SIK2, SQOR, MT2A, S100A4, SLC34A2, MT1HL1, RIOK3, NMRK1, CRYAB, MT1M, TMPRSS4, AKAP13, PTPRK, TPCN1, GNPTAB, DENND3, ZBTB10, ATP6V0E1, TTC9, AQP3, RAPGEF3

Column: Data_Sheet_5.xlsx--Unnamed_65
Caption: Supplementary File **S5**  List of specific hub genes of NEM, MMES, and MSES, and common hub genes between them in each non-preserved module  Click here for additional data file
Genes (10): S100A14, HOXB6, PRSS22, PTPRU, CASTOR1, MEF2D, LCN2, ITGA3, MISP, RAB40B

Column: Data_Sheet_5.xlsx--Unnamed_66
Caption: Supplementary File **S5**  List of specific hub genes of NEM, MMES, and MSES, and common hub genes between them in each non-preserved module  Click here for additional data file
Genes (28): STARD8, CLBA1, LDHD, GGTLC1, DES, ACRBP, NKD2, GDPD5, CD99, TMEM61, RAD23A, SH3BGRL3, PCED1B, SLC27A3, SIDT2, SMIM5, FUT2, CD151, ALAD, TTC7A, ADISSP, ODAD3, FA2H, MAL, C6orf132, STARD5, MELTF, CHST7

Column: Data_Sheet_5.xlsx--Unnamed_67
Caption: Supplementary File **S5**  List of specific hub genes of NEM, MMES, and MSES, and common hub genes between them in each non-preserved module  Click here for additional data file
Genes (24): TBC1D2, SOCS3, JUNB, ARHGAP27, SPINT1, B3GNT7, CLDN4, GRN, PDZK1IP1, FOSL2, SEMA4B, PILRA, ADIPOR1, SPSB1, PHAF1, FOXQ1, JUP, TRNP1, CLCF1, MAFK, APOE, SFN, ITGB4, TNFAIP2

Column: Data_Sheet_5.xlsx--Unnamed_68
Caption: Supplementary File **S5**  List of specific hub genes of NEM, MMES, and MSES, and common hub genes between them in each non-preserved module  Click here for additional data file
Genes (13): PNKD, PANX2, SGPP2, TAP1, PIM3, HSPB2, SLC2A8, PC, DESI1, TOX2, UBE2L6, TMEM134, ACOT11

Column: Data_Sheet_5.xlsx--Unnamed_69
Caption: Supplementary File **S5**  List of specific hub genes of NEM, MMES, and MSES, and common hub genes between them in each non-preserved module  Click here for additional data file
Genes (87): UCP2, TCIRG1, SNX21, HIP1R, TMEM255B, SLC48A1, CCDC71L, HLA-E, FAM3A, MOB3A, PLOD3, NPLOC4, FNDC10, METRN, MRPS2, SLC35F6, AP1M2, CIMAP1B, SACK1H, PPP1R11, ELF4, SNX29, MBOAT7, MTCH1, DENND6B, ARRB1, SMIM29, TAPBP, SHB, TYMP, ARHGEF10L, CBX4, TMC6, NEURL2, TMEM176B, SLC3A2, BCL2L1, SECTM1, CMTM7, MRTFA, NATD1, S100A16, PHLDB3, MTHFR, VPS37D, ARHGAP4, EXD3, CDKN1A, UCKL1, DNM2, LTBR, SHROOM1, ARL8A, PLCD3, PARD6A, TAPBPL, SNX15, CLDN7, DEF8, RAP1GAP, SH3TC1, GNA11, CDC34, ACADS, WDR45, SPRYD4, CLDN3, FUT4, LZTR1, HOXB2, TRIM8, MTMR14, CDK2AP2, CAMTA2, VPS4A, PRRG2, GPX4, DVL1, HSD3B7, MMP24OS, TMEM204, SUN2, TICAM1, MCOLN1, CISH, SDF4, SRC

Column: Data_Sheet_5.xlsx--Unnamed_70
Caption: Supplementary File **S5**  List of specific hub genes of NEM, MMES, and MSES, and common hub genes between them in each non-preserved module  Click here for additional data file
Genes (84): CEBPB, RRAS, GALE, TCTA, VWA1, PLEKHM1, KLHL21, BRI3, EPS8L2, FLII, PPP1R13L, TOM1, CLUH, ZDHHC18, UBALD2, ANKRD9, ALDOA, SSH3, TAGLN2, YPEL3, NIBAN2, TRADD, SOD3, ATP6AP1, CSTB, ADAP1, SMPD1, LRP10, TTC22, CTSA, ACOT8, ABCC3, SH2D3A, ABHD4, VAT1, DYNLRB1, PNRC1, VASP, YIPF3, PROSER2, TMEM37, GPRC5C, RTKN, PGAP6, CDIPT, GPX1, TMUB2, BTBD6, C19orf33, SLC10A3, POLD4, S100A11, PITPNM1, SPSB3, PTPN6, SLC39A13, ITPKC, CNPPD1, ETHE1, WBP2, SPATA2L, TRIM47, ALDH3B1, INAFM1, PXN, SIRT7, SLC12A7, FADS3, SQSTM1, CRAT, NHSL3, DEDD, PRDX5, ARRDC2, CALHM2, CTSD, CERS2, PYGB, TNFRSF1A, FLT3LG, CLN3, B3GALT4, TFEB, CDR2L
